Source: Rummagene, which extracts columns of genes from supplementary tables. Genes are given as human symbols even where the study used another organism, and not in the table's order.

Genes (5): CXCR4 EPO HGF HMOX1 VEGFA
Column: SCI2020-8875554.nxml--Candidate_gene
Caption: into MSCs and applied in preclinical AKI models. These tested genes are summarized in **Table 2**  Research regarding the application of gene-modified MSCs in preclinical AKI modelsCXCR4EPOKallikreinVEGFHGFNrf2KlothoHO-1

Paper: PMC7748887
